Paper: PMC9386125
Gene lists read by software from the paper's tables and supplementary files (Rummagene). Names were converted to human gene symbols, whatever the organism studied; row order is not kept.

Column: DataSheet1.docx-0-Code
Caption: Click here for additional data file
Genes (8): MSH5, PPT2, WHR1, GPANK1, CLIC1, C6orf47, BAG6, PRB3
